Paper: PMC5715504
Source: Rummagene, which extracts columns of genes from supplementary tables. Genes are given as human symbols even where the study used another organism, and not in the table's order.

Column: lupus-2016-000187.nxml--Gene
Caption: Among the 28 SLE-related SNPs investigated (**table 1**)  SLE-related single nucleotide polymorphisms (SNPs) and ORs for diffuse large B-cell lymphoma (DLBCL) in European Caucasians in InterLymph dataCD40HLATNFSF4IRF5ILI10BANK1Mir146aITGAMIFIH1TNFAIP3NCF2STAT4PTPN22TYK2PHRF1/IRF7/KIAA1542CD44XKR6JAZF1UBE2L3BLKFCGR2A, FCGR3BIKZF1LYNTNIP1IRF8ATG5PXKIL2/IL21
Genes (22): NCF2, CD40, IRF5, PXK, STAT4, TNFSF4, IKZF1, XKR6, ITGAM, ATG5, TNFAIP3, TNIP1, PTPN22, BANK1, IRF8, UBE2L3, CD44, IFIH1, BLK, TYK2, LYN, JAZF1
